Paper: PMC10981094
Gene lists read by software from the paper's tables and supplementary files (Rummagene). Names were converted to human gene symbols, whatever the organism studied; row order is not kept.

Column: mmc2.xlsx-Supp_Table_1a-Ensembl_ID
Genes (303): RRAGD AK3 PGS1 QSOX2 LPCAT1 XRCC3 SC5D GNS ZNF579 SEMA6B GLMP NR4A2 WDR19 LGALS4 KCTD2 OTUD1 TRMT61A DHCR7 WDR77 HEXA PDE3B MAMSTR ST14 FDFT1 BBC3 GFI1 SNED1 DRICH1 SLC66A1 GNPDA1 BRME1 DNHD1 LPCAT3 ZBTB25 ZNF397 MCM2 LCP1 CBX5 ABHD6 HMGN1 SCMH1 IER3 CLCN7 MID1IP1 PDP2 ZNF783 DUSP4 ETFB PASK B4GALT5 ARRDC2 HIC2 LSMEM1 HYI PANK3 ABCA1 NAMPT R3HDM2 ACSL3 IDH1 ZNF337 PPP1R15B ECH1 FTL ATF4 ISYNA1 TAS2R5 SERPINF2 HSDL2 CCDC9B NEB DDIT3 RNF227 MAP3K1 KDSR SLC3A2 ACAA2 ASB1 ARL2 ZNF800 GIMAP2 CAMKK1 KANTR SLC4A5 PREX1 FNIP1 MYB FASN HMGXB3 ALDH3A2 RLN1 INSIG1 HSPBAP1 CYB5R5 CNPPD1 HMGCR GTF3A LETMD1 AMDHD2 NPC2 HABP4 MBOAT7 MVK DDX28 SCD OSBP2 PRXL2A PIWIL2 HSD17B7 RASGEF1A CD55 PLXND1 JUN ZNF865 CTSD RNF207 PDXDC1 NPIPB5 SQLE MSMO1 CLCN5 ZNF460 RILPL1 CD59 NXF1 RPS2 ACACA RENBP RNF145 CCNI LYAR ERG28 CD300A OTUD3 FDPS CD38 FADS1 LDLR COMTD1 DDRGK1 CTNS SREBF1 JOSD1 RRS1 VPS41 FOSL2 CAMLG NCR3LG1 TBC1D14 TBC1D8 RBM33 KLF10 SREBF2 CYP51A1 DAPK2 TMEM97 C1QTNF6 ZFP36L2 ESRRA GET4 TMEM181 CEBPD ZNF316 SPON2 RNF149 RAB11A ETFA NUDT14 CCNG1 SPTLC2 ABCB1 CXorf38 DENND6B NAP1L1 GUCA1B MAFG IFRD1 PLIN2 RLN2 KLHL24 FAM20C SLC25A1 TFRC DHRS3 CD46 VEGFB ARIH2 LSS PLAAT4 TMEM135 HERC5 M6PR RIPOR1 FAM117A HDAC5 PI4K2A TKTL1 RHOQ BCL6 METRN CAT USF2 RAB30 CREM STX3 DHCR24 CXCR4 ZNF121 LRIF1 SLFN11 MRPS6 GALNT11 CLCN6 COLGALT1 CD36 SCAMP4 ZNF850 ASAH1 SNN TMEM192 THBS1 NEURL2 ZNF444 VAC14 C1orf162 CERS4 TENT5C ADCK1 TMEM170B ZFYVE26 NEU1 ISCA1 IFNAR2 CERT1 HMGCS1 BRCA2 ANKRD22 SQSTM1 SLC5A3 HS1BP3 ZNF581 TTC17 WSB1 SIAH3 PDK4 BRI3 DENND6A TNFRSF13C COPRS KLHL21 CBLL1 BTG1 SLC25A20 FLCN CCL2 FBXO48 IDI1 CPT1A ACAT2 NANP ZNF768 UNK TKT MMAB GTF2IRD1 PLAAT3 FOXRED2 TBC1D17 DVL2 TMC8 NEMP1 SYNM ETFDH BAG1 XPO1 UGCG NR1D1 PGD CDHR3 ABCG1 KLF11 STARD4 MDM4 ADAM23 RPL8 OVGP1 CLDND2 EPOP SLC29A2 ACADVL GPR160 SOCS3 FADS2 TPP1 MVD LAMP1 RALA RABGAP1L DDIT4 BICDL1 SLC38A7 PFKFB2 CLMB

Column: mmc2.xlsx-Supp_Table_1a-Gene_Symbol
Genes (308): CBX5 CAT ACADVL C1orf162 LSS HEXA CD46 RRAGD ZNF460 KLHL24 KANTR MAFG ECH1 GPR160 HMGN1 TKT UNK ARRDC2 MDM4 CXCR4 LPCAT3 ADCK1 CLCN5 AK3 CERS4 SPON2 RNF207 SLC25A1 CEBPD FOXRED2 STARD4 CTNS MRPS6 RHOQ PPP1R15B SLFN11 CAMKK1 HMGXB3 NPIPB5 NAP1L1 USF2 SLC25A20 MT-CO1 GLMP CYB5R5 LGALS4 PANK3 GNS CDHR3 B4GALT5 TTC17 SQLE DHCR7 FNIP1 VEGFB SLC4A5 FAM20C FADS2 CCDC9B TMEM181 IER3 NANP COPRS ARL2 SLC3A2 GUCA1B SQSTM1 ZNF768 ABCB1 ZFYVE26 ZFP36L2 CERT1 DHCR24 THBS1 ISCA1 LPCAT1 UGCG HYI ARIH2 ZNF783 INSIG1 LDLR SYNM DDIT4 XRCC3 MT-ND3 VPS41 SNN CLDND2 DENND6A SERPINF2 FOSL2 HDAC5 TBC1D17 SOCS3 R3HDM2 BTG1 RLN2 PASK SLC66A1 PREX1 ZBTB25 SREBF2 MVD COMTD1 ASAH1 FLCN SC5D ADAM23 NEB IDH1 NR4A2 KLHL21 RNF149 C1QTNF6 LETMD1 RNF145 TRMT61A NCR3LG1 OTUD3 ZNF850 ZNF397 ZNF581 SCAMP4 BCL6 SNED1 ETFB JOSD1 DHRS3 GET4 DAPK2 ZNF579 MBOAT7 ISYNA1 DENND6B NEU1 COLGALT1 RAB11A IFRD1 LSMEM1 BRI3 HS1BP3 HERC5 NAMPT ASB1 CTSD ABCA1 NUDT14 SCMH1 VAC14 TMEM170B DRICH1 QSOX2 DDIT3 LRIF1 WDR77 TBC1D8 OVGP1 ERG28 IDI1 MCM2 PGD IFNAR2 SREBF1 CCNI ST14 SLC38A7 TAS2R5 CCNG1 MVK DVL2 RBM33 RNF227 HABP4 MT-CYB EPOP GTF3A KLF10 NPC2 KCTD2 LAMP1 TNFRSF13C HSPBAP1 XPO1 CD300A HSD17B7 SLC5A3 RRS1 CD55 CCL2 ETFA RENBP SEMA6B MSMO1 ANKRD22 GNPDA1 HSDL2 MAP3K1 ACAT2 CD59 ZNF121 RLN1 RAB30 ABHD6 PGS1 ACSL3 LYAR SPTLC2 SLC29A2 TKTL1 HMGCS1 CYP51A1 FBXO48 OTUD1 ETFDH JUN FTL RALA FDFT1 ZNF800 SIAH3 TMC8 AMDHD2 TBC1D14 RASGEF1A DDX28 CXorf38 WSB1 PRXL2A KLF11 TMEM135 PLXND1 CBLL1 RPL8 RILPL1 BBC3 TPP1 ZNF337 CNPPD1 TENT5C CD36 PDE3B ALDH3A2 CLCN6 PDK4 M6PR BICDL1 METRN OSBP2 FDPS RIPOR1 LCP1 NPIPB3 DDRGK1 CLCN7 TFRC RPS2 GFI1 MID1IP1 HIC2 ACACA NXF1 CD38 NEURL2 MAMSTR PDXDC1 PIWIL2 WDR19 MT-CO3 PI4K2A PLIN2 GTF2IRD1 FAM117A DNHD1 CREM KDSR FADS1 CPT1A CAMLG PDP2 RABGAP1L DUSP4 BAG1 NR1D1 PLAAT3 ABCG1 BRCA2 ESRRA ACAA2 PLAAT4 NEMP1 CLMB MYB GALNT11 GIMAP2 MMAB TMEM97 ZNF865 BRME1 TMEM192 FASN ZNF316 HMGCR SCD ATF4 ZNF444 STX3 PFKFB2

Column: mmc2.xlsx-Supp_Table_1b-Ensembl_ID
Genes (231): YWHAB MAN1C1 ATG9B API5 CITED2 ADCY7 VPS13B CHMP7 DOCK2 ZDHHC15 CD74 PLRG1 SNRNP200 OAZ2 HKDC1 AK5 FKBP5 PFN1 TIGIT CHMP2A PSD4 COG4 ARHGAP18 DPP3 ATRIP COPE QRICH1 UBE2N SNX29 CFL1 FGD3 HLA-DQA1 ACTB COXFA4 RPN1 MEOX1 SEC61B DMTN CORO1A HSPA1L NR2C1 SLC2A1 CDH23 SIT1 ARPC2 XRCC6 SEC24C GBP1 LCP2 HNRNPM ARHGDIB ATP2A2 MRTFA HYOU1 HNRNPK RRM1 CCR8 TMEM123 RAC2 RGL1 MAPK1 COPA MGAT3 RFLNB TRAF3IP3 EIF4H IFITM1 CASS4 TFDP1 GPR68 RBX1 COPZ1 NCKAP1L DIAPH1 LXN FBXL17 TPM3 MYH9 PSME3 RBM23 RCBTB2 CDC42 TARBP2 STING1 SLC27A3 ATP5F1B ATP2A3 CD82 ACTG1 PRPF8 SYNE1 EPHA1 TET2 CAP1 COPG1 RAN IKBKE PRKAR1A CCR2 TPM4 SELENOW IL16 TMBIM6 LY9 SMYD3 CCM2 SEPTIN1 SQOR PTPN6 GSTK1 SEC23B ACAP1 HSP90AA1 RNF166 SH2D3A ANXA6 ZNF512B ATP6V0E2 CALM1 REG4 CD53 ANAPC5 CALR ANXA5 BECN1 ATG13 MSN LRBA VANGL1 ZBTB40 TRIM21 RARG PPID APOBEC3C HNRNPH1 CYTH4 MYLIP GNG2 SMAP2 ANXA2 DPYD PGK1 PTPRA CNPY4 INTS2 LINS1 COTL1 CXCR3 RASSF2 WDR1 GLIPR1 USP5 EWSR1 CORO1B HSPA5 CD96 CIITA CXCR6 CD4 TOP2B TMSB10 ARHGEF6 FOXP3 SYT11 ACTR2 MKI67 PPIB ATP5F1C MAP1A DDX5 CHAC1 HCST RSU1 AP3M1 PRKAR2A VPS52 SGSM2 DMPK YWHAZ TRPV2 HLA-DRA ACTR3 MMP9 NDUFA12 AGER PRKACB MRPL54 KIFC1 SHC1 TCP1 HOPX SNX17 RASSF5 LEF1 PDIA6 ITGB7 MAGT1 EXOC4 PTGER4 MOB3A UBB DSC1 CCR5 CAPG PDIA3 ARHGEF1 CNOT11 CD99 SEC61G MED24 DDB1 RAB27A FLOT2 IRAG2 UBA7 GLIPR2 STIP1 CAPZB DAZAP2 HLA-DRB1 IQGAP1 CDKL1 HSPA8 TSN DAB1 PPP1CA MYO1G RCSD1 LGALS1 GRB2 SERPINB8

Column: mmc2.xlsx-Supp_Table_1b-Gene_Symbol
Genes (233): DPP3 RSU1 TET2 HLA-DRA PSD4 PRKACB CNPY4 TRPV2 CDH23 CORO1B FLOT2 AP3M1 CHMP2A CIITA EXOC4 RARG FOXP3 HSPA5 MAPK1 ACTG1 SNX29 ANAPC5 HSP90AA1 CDC42 DAB1 ARHGDIB EPHA1 ARPC2 CHMP7 XRCC6 RAC2 ATG9B LGALS1 IFITM1 MED24 HCST HNRNPM HOPX DDX5 SYT11 SEC61G HKDC1 SLC27A3 ACTB PDIA6 SNRNP200 SHC1 PRPF8 CAPZB GRB2 DIAPH1 QRICH1 ITGB7 ZDHHC15 SEC23B FBXL17 SMYD3 FKBP5 HNRNPH1 SYNE1 MYLIP WDR1 STIP1 GLIPR2 APOBEC3C RCSD1 COPZ1 CAP1 MYO1G DSC1 KIFC1 YWHAZ PTGER4 ATP6V0E2 NR2C1 ACTR2 TRIM21 SOD2 PPIB RAN SEC61B HLA-DQA1 ATP2A2 TMSB10 INTS2 DMTN MYH9 RCBTB2 GLIPR1 CD82 COTL1 RASSF2 IKBKE MGAT3 SIT1 CALM1 PFN1 TSN TFDP1 BECN1 ANXA5 VANGL1 OAZ2 SNX17 SEC24C RBM23 RRM1 MOB3A CD99 PGK1 CD4 DDB1 NDUFA12 ATG13 RASSF5 CD53 USP5 PSME3 CYTH4 STING1 UBA7 CCM2 DOCK2 ATP5F1C PTPRA SLC2A1 ANXA6 CCR8 AGER SMAP2 LCP2 RFLNB ARHGEF1 HLA-DRB1 SQOR SH2D3A TRAF3IP3 HSPA1L VPS52 HYOU1 API5 ACAP1 ATP5F1B CD96 LXN CALR CITED2 DAZAP2 COPA LRBA PPID UBB CXCR3 MSN CNOT11 FGD3 GNG2 CORO1A ARHGAP18 MRPL54 RGL1 YWHAB PRKAR2A ZBTB40 MKI67 HSPA8 ACTR3 MRTFA COPG1 GSTK1 SERPINB8 ZNF512B MAN1C1 MAGT1 MAP1A COPE CD74 DMPK DPYD CCR5 HNRNPK CFL1 LINS1 SGSM2 ATP2A3 ATRIP ANXA2 TARBP2 RPN1 COG4 PLRG1 CAPG VPS13B IQGAP1 IRAG2 CASS4 EIF4H TPM3 GPR68 AK5 PDIA3 EWSR1 TCP1 AHRR ARHGEF6 RNF166 TOP2B NCKAP1L RBX1 MMP9 PRKAR1A TMEM123 REG4 TIGIT SELENOW ADCY7 CXCR6 IL16 CHAC1 TPM4 TMBIM6 COXFA4 GBP1 CDKL1 MEOX1 SEPTIN1 PPP1CA PTPN6 UBE2N RAB27A LY9 CCR2 LEF1
